Paper: PMC8194249
Source: Rummagene, which extracts columns of genes from supplementary tables. Genes are given as human symbols even where the study used another organism, and not in the table's order.

Column: 12889_2021_Article_11109.nxml--Company
Caption: At the initial creation of the Dakar Workplace Health Coalition in November 20**1**  Companies participating in the Better Hearts Better Cities Dakar Workplace Health CoalitionC1C2C3C4C5C6C7C8C9C10C11C12C13C14C15C16C17C18
Genes (11): C4A PLAC8 SUPT20H BBS9 C7 C2 C3 C9 C5 C12orf57 C6
